Paper: PMC11260869 (part 2 of 2)
Gene lists read by software from the paper's tables and supplementary files (Rummagene). Names were converted to human gene symbols, whatever the organism studied; row order is not kept.

Column: mmc10.xlsx-S9C-S9C_Prioritized_Genes_from_GWAS_of_MetS_Cluster_2
Genes (45): ACBD4, ADAM11, ADO, ANGPTL3, APOA1, APOA5, ARHGAP42, ATG4C, ATRAID, BUD13, C1QL1, CETP, CPNE2, CYP2C8, CYP2C9, DCAKD, DOCK7, EFTUD2, EGR2, FNDC4, GCKR, GFAP, GPN1, HERPUD1, HEXIM1, KRTCAP3, MAPT, NLRC5, NMT1, NOC3L, NRBP1, PAFAH1B2, PATJ, PCSK7, PLCD3, PLCE1, PPM1G, SIDT2, SIK3, SNX17, SPATA31H1, TAGLN, TBC1D12, USP1, ZPR1

Column: mmc10.xlsx-S9C-Unnamed_1
Genes (46): ACBD4, ADAM11, ADO, ANGPTL3, APOA1, APOA5, ARHGAP42, ATG4C, ATRAID, BUD13, C1QL1, CETP, CPNE2, CYP2C8, CYP2C9, DCAKD, DOCK7, EFTUD2, EGR2, FNDC4, GCKR, GFAP, GJC1, GPN1, HERPUD1, HEXIM1, KRTCAP3, MAPT, NLRC5, NMT1, NOC3L, NRBP1, PAFAH1B2, PATJ, PCSK7, PLCD3, PLCE1, PPM1G, SIDT2, SIK3, SNX17, SPATA31H1, TAGLN, TBC1D12, USP1, ZPR1

Column: mmc10.xlsx-S9C-Unnamed_8
Genes (46): ACBD4, ADAM11, ADO, ANGPTL3, APOA1, APOA5, ARHGAP42, ATG4C, ATRAID, BUD13, C1QL1, CETP, CPNE2, CYP2C8, CYP2C9, DCAKD, DOCK7, EFTUD2, EGR2, FNDC3A, FNDC4, GCKR, GFAP, GPN1, HERPUD1, HEXIM1, KRTCAP3, MAPT, NLRC5, NMT1, NOC3L, NRBP1, PAFAH1B2, PATJ, PCSK7, PLCD3, PLCE1, PPM1G, SIDT2, SIK3, SNX17, SPATA31H1, TAGLN, TBC1D12, USP1, ZPR1

Column: mmc10.xlsx-S9D-S9D_Prioritized_Genes_from_GWAS_of_MetS_Cluster_3
Genes (180): AARS1, ABT1, ACP1, ACP2, ADGRV1, AGBL2, ALKAL2, AMFR, AMOTL2, ANKAR, AP5B1, ARFGAP2, ARHGAP1, ARL2, ARL2BP, ASNSD1, B4GAT1, BBS1, BLTP3A, BRMS1, BTN2A2, C11orf68, C1QTNF4, CALCRL, CAPN1, CAPNS2, CCDC85B, CCNH, CELF1, CES1, CETN3, CETP, CFL1, CKAP5, CLEC18A, CLEC18C, CMTR2, CNIH2, COG4, COL3A1, COL5A2, CPNE2, CSTPP1, CTSW, DDB2, DDX19A, DDX19B, DOK2, DRAP1, EFEMP2, EHBP1L1, EXOSC6, F2, FAM110C, FAM171B, FAM180B, FAM89B, FANCE, FAU, FCSK, FIBP, FNBP4, FOSL1, FTO, GAL3ST3, GNAO1, H2AC7, H2BC5, H3C4, H4C8, HERPUD1, HMGN4, IFI30, IL34, ILRUN, INTS10, IRX3, IRX5, IRX6, ITGAV, KAT5, KBTBD4, KCNK7, LPCAT2, LPL, LRP4, LRRC25, LSM4, LYSMD3, MADD, MAP3K11, MBLAC2, MC4R, MDK, MRPL49, MSL2, MT1A, MT1E, MT1F, MT1G, MT1H, MT1M, MT1X, MT2A, MT3, MTCH2, MUS81, MYBPC3, NCK1, NDUFS3, NLRC5, NOB1, NR1H3, NRXN1, NUDT21, NUP160, NUP93, OGFOD1, OSGEPL1, PACSIN3, PCCB, PCNX3, PDPR, PGPEP1, PIGN, PMAIP1, POLA2, PSMC3, PSME3IP1, PTPMT1, PTPRJ, PXDN, RAB1B, RAPSN, RBM4B, RELA, RELCH, RNASEH2C, RPGRIP1L, RPS10, RSPRY1, SART1, SCYL1, SF3B2, SF3B3, SH2D4A, SIPA1, SLC25A45, SLC35G2, SLC39A13, SLC5A11, SLC6A2, SNRPC, SNX32, SPI1, ST3GAL2, STAG1, SYVN1, TAF11, TCP11, TERF2, TFPI, TIGD3, TM7SF2, TMEM151A, TMEM161B, TNRC6A, TPO, TRIM38, VEGFA, WDR75, WWP2, XPO7, YIF1A, ZDHHC24, ZNF322, ZNF408, ZNHIT2, ZNRD2, ZSWIM2

Column: mmc10.xlsx-S9D-Unnamed_1
Genes (179): AARS1, ABT1, ACP1, ACP2, ADGRV1, AGBL2, ALKAL2, AMFR, AMOTL2, ANKAR, AP5B1, ARFGAP2, ARHGAP1, ARL2BP, ASNSD1, BBS1, BLTP3A, BRMS1, BTN2A2, C11orf68, C1QTNF4, CALCRL, CAPN1, CAPNS2, CCDC85B, CCNH, CELF1, CES1, CETN3, CETP, CFL1, CKAP5, CLEC18A, CLEC18C, CMTR2, CNIH2, COG4, COL3A1, COL5A2, CPNE2, CSTPP1, CTSW, DDB2, DDX19A, DDX19B, DOK2, DRAP1, EFEMP2, EHBP1L1, EXOSC6, F2, FAM110C, FAM171B, FAM180B, FAM89B, FANCE, FAU, FCSK, FIBP, FNBP4, FOSL1, FTO, GAL3ST3, GNAO1, H2AC7, H2BC5, H3C4, H4C4, H4C5, H4C8, HERPUD1, HMGN4, IFI30, IL34, ILRUN, INTS10, IRX3, IRX5, IRX6, ITGAV, KAT5, KBTBD4, KCNK7, LPCAT2, LPL, LRP4, LRRC25, LYSMD3, MADD, MAP3K11, MBLAC2, MC4R, MDK, MRPL49, MSL2, MT1A, MT1E, MT1F, MT1G, MT1H, MT1M, MT1X, MT2A, MT3, MTCH2, MUS81, MYBPC3, NCK1, NDUFS3, NLRC5, NOB1, NR1H3, NRXN1, NUDT21, NUP160, NUP93, OGFOD1, OSGEPL1, PACSIN3, PCCB, PCNX3, PDPR, PGPEP1, PIGN, PMAIP1, POLA2, PSMC3, PSME3IP1, PTPMT1, PTPRJ, PXDN, RAB1B, RAPSN, RBM4B, RELA, RELCH, RNASEH2C, RPGRIP1L, RPS10, RSPRY1, SART1, SCYL1, SF3B2, SF3B3, SH2D4A, SIPA1, SLC25A45, SLC35G2, SLC39A13, SLC5A11, SLC6A2, SNRPC, SNX32, SPI1, ST3GAL2, STAG1, SYVN1, TAF11, TCP11, TERF2, TFPI, TIGD3, TM7SF2, TMEM151A, TMEM161B, TNRC6A, TPO, TRIM38, VEGFA, WDR75, WWP2, XPO7, YIF1A, ZDHHC24, ZNF322, ZNF408, ZNHIT2, ZNRD2, ZSWIM2

Column: mmc10.xlsx-S9D-Unnamed_8
Genes (180): AARS1, ABT1, ACP1, ACP2, ADGRV1, AGBL2, ALKAL2, AMFR, AMOTL2, ANKAR, AP5B1, ARFGAP2, ARHGAP1, ARL2BP, ASNSD1, BBS1, BLTP3A, BRMS1, BTN2A2, C11orf68, C1QTNF4, CALCRL, CAPN1, CAPNS2, CCDC85B, CCNH, CELF1, CES1, CETN3, CETP, CFL1, CKAP5, CLEC18A, CLEC18C, CMTR2, CNIH2, COG4, COL3A1, COL5A2, CPNE2, CSTPP1, CTSW, DDB2, DDX19A, DDX19B, DOK2, DRAP1, EFEMP2, EHBP1L1, EXOSC6, F2, FAM110C, FAM171B, FAM180B, FAM89B, FANCE, FAU, FCSK, FIBP, FNBP4, FNDC3A, FOSL1, FTO, GAL3ST3, GNAO1, H2AC7, H2BC5, H3C4, H4C4, H4C5, H4C8, HERPUD1, HMGN4, IFI30, IL34, ILRUN, INTS10, IRX3, IRX5, IRX6, ITGAV, KAT5, KBTBD4, KCNK7, LPCAT2, LPL, LRP4, LRRC25, LYSMD3, MADD, MAP3K11, MBLAC2, MC4R, MDK, MRPL49, MSL2, MT1A, MT1E, MT1F, MT1G, MT1H, MT1M, MT1X, MT2A, MT3, MTCH2, MUS81, MYBPC3, NCK1, NDUFS3, NLRC5, NOB1, NR1H3, NRXN1, NUDT21, NUP160, NUP93, OGFOD1, OSGEPL1, PACSIN3, PCCB, PCNX3, PDPR, PGPEP1, PIGN, PMAIP1, POLA2, PSMC3, PSME3IP1, PTPMT1, PTPRJ, PXDN, RAB1B, RAPSN, RBM4B, RELA, RELCH, RNASEH2C, RPGRIP1L, RPS10, RSPRY1, SART1, SCYL1, SF3B2, SF3B3, SH2D4A, SIPA1, SLC25A45, SLC35G2, SLC39A13, SLC5A11, SLC6A2, SNRPC, SNX32, SPI1, ST3GAL2, STAG1, SYVN1, TAF11, TCP11, TERF2, TFPI, TIGD3, TM7SF2, TMEM151A, TMEM161B, TNRC6A, TPO, TRIM38, VEGFA, WDR75, WWP2, XPO7, YIF1A, ZDHHC24, ZNF322, ZNF408, ZNHIT2, ZNRD2, ZSWIM2

Column: mmc10.xlsx-S9E-S9E_Prioritized_Genes_from_GWAS_of_MetS_Cluster_4
Genes (362): ABHD1, ACP2, ADAM11, ADGRF3, AFF1, AGBL2, AGBL5, AKIRIN1, ALG6, AMFR, AMOTL2, ANGPTL3, ANGPTL4, AP5B1, APOA1, APOA4, APOA5, APOB, APOC1, APOC2, APOC3, APOC4, APOE, ARFGAP2, ARHGAP1, ARID1A, ARL2, ARL2BP, ASXL2, ATG13, ATG4C, ATP13A1, ATP5MG, ATP6V1B2, ATRAID, B3GAT3, B4GAT1, BABAM2, BACE1, BAZ1B, BBS1, BCL7B, BEST1, BMP8A, BORCS8, BRMS1, BUD13, C11orf68, C11orf71, C1QTNF4, C4orf36, CAD, CADM1, CAPN1, CCDC121, CCDC43, CCDC85B, CD164L2, CD300LG, CENPA, CEP164, CEP55, CEP85, CERS1, CETP, CFAP97D1, CFL1, CGREF1, CKAP5, CKMT1A, CLASRP, CLIP2, CLPTM1, CNIH2, CNP, COBLL1, CPNE2, CSTPP1, CTDSPL2, CTSW, CYP2C19, CYP2C8, CYP2C9, DAGLA, DDB2, DNAJC30, DOCK7, DOK2, DRAP1, DRC1, DUSP3, EEF1G, EFCAB7, EFEMP2, EHBP1L1, EIF2B4, EIF3J, ELL3, EMILIN1, EML3, EYA1, F2, FADS1, FADS2, FADS3, FAM171A2, FAM180B, FAM76A, FAM89B, FAU, FEN1, FFAR4, FGR, FIBP, FNDC4, FOSL1, FOSL2, FRMD5, FTH1, FZD2, G6PC3, GAL3ST3, GALNT3, GATAD2A, GCA, GCKR, GDF7, GMIP, GNL2, GOLM2, GPATCH3, GPN1, GPN2, GRB14, GTF3C2, HAPLN4, HDAC5, HELLS, HERPUD1, HEYL, HIGD1B, HMGN2, HPCAL4, HROB, HS1BP3, HSD17B11, HSD17B13, HYPK, IFI6, IFIH1, IFT172, INPP5B, INTS10, IRS1, KAT5, KBTBD4, KCNH7, KCNK7, KDF1, KHK, KLHL8, KMT2A, KRTCAP3, LCMT2, LDAH, LGI1, LIMK1, LPCAT2, LPL, LRP4, LRRC57, MACF1, MADD, MAP1A, MAP3K11, MAPDA, MAPK10, MAPRE3, MAU2, MDK, MLX, MLXIPL, MPP2, MPP3, MPV17, MRPL33, MRPL49, MSC, MSL2, MT1A, MT1E, MT1F, MT1G, MT1H, MT1M, MT1X, MT2A, MT3, MTCH2, MUS81, MYBPC3, MYC, MYO1F, MYOF, MYRF, NAGS, NAT2, NCAN, NCK1, NDUFB9, NDUFS3, NDUFS5, NECTIN2, NLRC5, NOC3L, NR0B2, NR1H3, NRBP1, NSMCE2, NSUN5, NT5C1A, NUDC, NUDT21, NUP93, OGFOD1, OST4, OXCT2, PABPC4, PACSIN3, PAFAH1B2, PATJ, PATL2, PCCB, PCNX3, PCSK7, PDIA3, PDIK1L, PDLIM1, PIGV, PLCE1, PNPLA3, POLA2, POM121, POU3F1, PPIE, PPIP5K1, PPM1G, PPP1CB, PREB, PSMC3, PSMC3IP, PSME3IP1, PTPMT1, PTPN13, PTPRJ, PYY, RAB10, RAB1B, RAPSN, RAVER2, RBKS, RBM4B, RBM7, RBP4, RELA, REXO2, RFXANK, RNASEH2C, RNF214, ROM1, RPS6KA1, RRAGC, RSPRY1, RUNDC3A, SAMM50, SART1, SCN2A, SCN3A, SCN9A, SCYL1, SF3B2, SFN, SH2D4A, SH3BGRL3, SIDT2, SIK3, SIPA1, SLC18A1, SLC25A39, SLC25A45, SLC30A3, SLC35F6, SLC35G1, SLC35G2, SLC38A11, SLC39A13, SLC4A1AP, SLC5A6, SNX17, SNX32, SPATA31H1, SPI1, SQLE, STAG1, STMN1, STRC, STX1A, SUGP1, SUPT7L, SYTL1, SYVN1, TAGLN, TATDN1, TBC1D12, TBL2, TCF23, TIGD3, TIMM44, TM6SF2, TM7SF2, TMEM132A, TMEM151A, TMEM214, TMEM25, TMEM258, TOMM40, TP53BP1, TRIB1, TRIM50, TRIM54, TRIM63, TRMT61B, TRNP1, TUBGCP4, TUT1, UBE4A, UCN, USP1, USP28, VEGFA, VPS37D, VWCE, WASHC5, WDR43, WDTC1, XPO7, YIF1A, YJEFN3, ZBTB16, ZDHHC18, ZDHHC24, ZNF101, ZNF225, ZNF408, ZNF512, ZNF513, ZNF572, ZNF593, ZNHIT2, ZNRD2, ZPR1, ZSCAN29

Column: mmc10.xlsx-S9E-Unnamed_1
Genes (360): ABHD1, ACP2, ADAM11, ADGRF3, AFF1, AGBL2, AGBL5, AKIRIN1, ALG6, AMFR, AMOTL2, ANGPTL3, ANGPTL4, AP5B1, APOA1, APOA4, APOA5, APOB, APOC1, APOC2, APOC3, APOC4, APOE, ARFGAP2, ARHGAP1, ARID1A, ARL2BP, ASXL2, ATG13, ATG4C, ATP13A1, ATP5MG, ATP6V1B2, ATRAID, B3GAT3, BABAM2, BACE1, BAZ1B, BBS1, BCL7B, BEST1, BMP8A, BORCS8, BRMS1, BUD13, C11orf68, C11orf71, C1QTNF4, C4orf36, CAD, CADM1, CAPN1, CCDC121, CCDC43, CCDC85B, CD164L2, CD300LG, CENPA, CEP164, CEP55, CEP85, CERS1, CETP, CFAP97D1, CFL1, CGREF1, CKAP5, CKMT1A, CLASRP, CLIP2, CLPTM1, CNIH2, CNP, COBLL1, CPNE2, CSTPP1, CTDSPL2, CTSW, CYP2C19, CYP2C8, CYP2C9, DAGLA, DDB2, DNAJC30, DOCK7, DOK2, DRAP1, DRC1, DUSP3, EEF1G, EFCAB7, EFEMP2, EHBP1L1, EIF2B4, EIF3J, ELL3, EMILIN1, EML3, EYA1, F2, FADS1, FADS2, FADS3, FAM171A2, FAM180B, FAM76A, FAM89B, FAU, FEN1, FFAR4, FGR, FIBP, FNDC4, FOSL1, FOSL2, FRMD5, FTH1, FZD2, G6PC3, GAL3ST3, GALNT3, GATAD2A, GCA, GCKR, GDF7, GMIP, GNL2, GOLM2, GPATCH3, GPN1, GPN2, GRB14, GTF3C2, HAPLN4, HDAC5, HELLS, HERPUD1, HEYL, HIGD1B, HMGN2, HPCAL4, HROB, HS1BP3, HSD17B11, HSD17B13, HYPK, IFI6, IFIH1, IFT172, INPP5B, INTS10, IRS1, KAT5, KBTBD4, KCNH7, KCNK7, KDF1, KHK, KLHL8, KMT2A, KRTCAP3, LCMT2, LDAH, LGI1, LIMK1, LPCAT2, LPL, LRP4, LRRC57, MACF1, MADD, MAP1A, MAP3K11, MAPDA, MAPK10, MAPRE3, MAU2, MDK, MLX, MLXIPL, MPP2, MPP3, MPV17, MRPL33, MRPL49, MSC, MSL2, MT1A, MT1E, MT1F, MT1G, MT1H, MT1M, MT1X, MT2A, MT3, MTCH2, MUS81, MYBPC3, MYC, MYO1F, MYOF, MYRF, NAGS, NAT2, NCAN, NCK1, NDUFB9, NDUFS3, NDUFS5, NECTIN2, NLRC5, NOC3L, NR0B2, NR1H3, NRBP1, NSMCE2, NSUN5, NT5C1A, NUDC, NUDT21, NUP93, OGFOD1, OST4, OXCT2, PABPC4, PACSIN3, PAFAH1B2, PATJ, PATL2, PCCB, PCNX3, PCSK7, PDIA3, PDIK1L, PDLIM1, PIGV, PLCE1, PNPLA3, POLA2, POM121, POU3F1, PPIE, PPIP5K1, PPM1G, PPP1CB, PREB, PSMC3, PSMC3IP, PSME3IP1, PTPMT1, PTPN13, PTPRJ, PYY, RAB10, RAB1B, RAPSN, RAVER2, RBKS, RBM4B, RBM7, RBP4, RELA, REXO2, RFXANK, RNASEH2C, RNF214, ROM1, RPS6KA1, RRAGC, RSPRY1, RUNDC3A, SAMM50, SART1, SCN2A, SCN3A, SCN9A, SCYL1, SF3B2, SFN, SH2D4A, SH3BGRL3, SIDT2, SIK3, SIPA1, SLC18A1, SLC25A39, SLC25A45, SLC30A3, SLC35F6, SLC35G1, SLC35G2, SLC38A11, SLC39A13, SLC4A1AP, SLC5A6, SNX17, SNX32, SPATA31H1, SPI1, SQLE, STAG1, STMN1, STRC, STX1A, SUGP1, SUPT7L, SYTL1, SYVN1, TAGLN, TATDN1, TBC1D12, TBL2, TCF23, TIGD3, TIMM44, TM6SF2, TM7SF2, TMEM132A, TMEM151A, TMEM214, TMEM25, TMEM258, TOMM40, TP53BP1, TRIB1, TRIM50, TRIM54, TRIM63, TRMT61B, TRNP1, TUBGCP4, TUT1, UBE4A, UCN, USP1, USP28, VEGFA, VPS37D, VWCE, WASHC5, WDR43, WDTC1, XPO7, YIF1A, YJEFN3, ZBTB16, ZDHHC18, ZDHHC24, ZNF101, ZNF225, ZNF408, ZNF512, ZNF513, ZNF572, ZNF593, ZNHIT2, ZNRD2, ZPR1, ZSCAN29

Column: mmc10.xlsx-S9E-Unnamed_8
Genes (361): ABHD1, ACP2, ADAM11, ADGRF3, AFF1, AGBL2, AGBL5, AKIRIN1, ALG6, AMFR, AMOTL2, ANGPTL3, ANGPTL4, AP5B1, APOA1, APOA4, APOA5, APOB, APOC1, APOC2, APOC3, APOC4, APOE, ARFGAP2, ARHGAP1, ARID1A, ARL2BP, ASXL2, ATG13, ATG4C, ATP13A1, ATP5MG, ATP6V1B2, ATRAID, B3GAT3, BABAM2, BACE1, BAZ1B, BBS1, BCL7B, BEST1, BMP8A, BORCS8, BRMS1, BUD13, C11orf68, C11orf71, C1QTNF4, C4orf36, CAD, CADM1, CAPN1, CCDC121, CCDC43, CCDC85B, CD164L2, CD300LG, CENPA, CEP164, CEP55, CEP85, CERS1, CETP, CFAP97D1, CFL1, CGREF1, CKAP5, CKMT1A, CLASRP, CLIP2, CLPTM1, CNIH2, CNP, COBLL1, CPNE2, CSTPP1, CTDSPL2, CTSW, CYP2C19, CYP2C8, CYP2C9, DAGLA, DDB2, DNAJC30, DOCK7, DOK2, DRAP1, DRC1, DUSP3, EEF1G, EFCAB7, EFEMP2, EHBP1L1, EIF2B4, EIF3J, ELL3, EMILIN1, EML3, EYA1, F2, FADS1, FADS2, FADS3, FAM171A2, FAM180B, FAM76A, FAM89B, FAU, FEN1, FFAR4, FGR, FIBP, FNDC3A, FNDC4, FOSL1, FOSL2, FRMD5, FTH1, FZD2, G6PC3, GAL3ST3, GALNT3, GATAD2A, GCA, GCKR, GDF7, GMIP, GNL2, GOLM2, GPATCH3, GPN1, GPN2, GRB14, GTF3C2, HAPLN4, HDAC5, HELLS, HERPUD1, HEYL, HIGD1B, HMGN2, HPCAL4, HROB, HS1BP3, HSD17B11, HSD17B13, HYPK, IFI6, IFIH1, IFT172, INPP5B, INTS10, IRS1, KAT5, KBTBD4, KCNH7, KCNK7, KDF1, KHK, KLHL8, KMT2A, KRTCAP3, LCMT2, LDAH, LGI1, LIMK1, LPCAT2, LPL, LRP4, LRRC57, MACF1, MADD, MAP1A, MAP3K11, MAPDA, MAPK10, MAPRE3, MAU2, MDK, MLX, MLXIPL, MPP2, MPP3, MPV17, MRPL33, MRPL49, MSC, MSL2, MT1A, MT1E, MT1F, MT1G, MT1H, MT1M, MT1X, MT2A, MT3, MTCH2, MUS81, MYBPC3, MYC, MYO1F, MYOF, MYRF, NAGS, NAT2, NCAN, NCK1, NDUFB9, NDUFS3, NDUFS5, NECTIN2, NLRC5, NOC3L, NR0B2, NR1H3, NRBP1, NSMCE2, NSUN5, NT5C1A, NUDC, NUDT21, NUP93, OGFOD1, OST4, OXCT2, PABPC4, PACSIN3, PAFAH1B2, PATJ, PATL2, PCCB, PCNX3, PCSK7, PDIA3, PDIK1L, PDLIM1, PIGV, PLCE1, PNPLA3, POLA2, POM121, POU3F1, PPIE, PPIP5K1, PPM1G, PPP1CB, PREB, PSMC3, PSMC3IP, PSME3IP1, PTPMT1, PTPN13, PTPRJ, PYY, RAB10, RAB1B, RAPSN, RAVER2, RBKS, RBM4B, RBM7, RBP4, RELA, REXO2, RFXANK, RNASEH2C, RNF214, ROM1, RPS6KA1, RRAGC, RSPRY1, RUNDC3A, SAMM50, SART1, SCN2A, SCN3A, SCN9A, SCYL1, SF3B2, SFN, SH2D4A, SH3BGRL3, SIDT2, SIK3, SIPA1, SLC18A1, SLC25A39, SLC25A45, SLC30A3, SLC35F6, SLC35G1, SLC35G2, SLC38A11, SLC39A13, SLC4A1AP, SLC5A6, SNX17, SNX32, SPATA31H1, SPI1, SQLE, STAG1, STMN1, STRC, STX1A, SUGP1, SUPT7L, SYTL1, SYVN1, TAGLN, TATDN1, TBC1D12, TBL2, TCF23, TIGD3, TIMM44, TM6SF2, TM7SF2, TMEM132A, TMEM151A, TMEM214, TMEM25, TMEM258, TOMM40, TP53BP1, TRIB1, TRIM50, TRIM54, TRIM63, TRMT61B, TRNP1, TUBGCP4, TUT1, UBE4A, UCN, USP1, USP28, VEGFA, VPS37D, VWCE, WASHC5, WDR43, WDTC1, XPO7, YIF1A, YJEFN3, ZBTB16, ZDHHC18, ZDHHC24, ZNF101, ZNF225, ZNF408, ZNF512, ZNF513, ZNF572, ZNF593, ZNHIT2, ZNRD2, ZPR1, ZSCAN29

Column: mmc10.xlsx-S9F-S9F_Prioritized_Genes_from_GWAS_of_MetS_Cluster_5; mmc10.xlsx-S9F-Unnamed_1
Genes (20): BBIP1, CAPNS2, CES1, FTO, GNAO1, IGF2BP2, IRS1, IRX3, IRX5, IRX6, LPCAT2, NUDT21, OGFOD1, RPGRIP1L, SHOC2, SLC6A2, SMC3, TCF7L2, VTI1A, ZDHHC6

Column: mmc10.xlsx-S9F-Unnamed_8
Genes (21): BBIP1, CAPNS2, CES1, FNDC3A, FTO, GNAO1, IGF2BP2, IRS1, IRX3, IRX5, IRX6, LPCAT2, NUDT21, OGFOD1, RPGRIP1L, SHOC2, SLC6A2, SMC3, TCF7L2, VTI1A, ZDHHC6

Column: mmc15.xlsx-S14A-S14A_Prioritized_Genes_from_GWAS_of_All_MetS; mmc15.xlsx-S14A-Unnamed_1
Genes (77): AMFR, APOC1, APOC2, APOC4, APOE, ARL2BP, ATP5MG, BAZ1B, BCAM, BCL7B, BUD13, C11orf71, CADM1, CAPNS2, CCDC170, CES1, CETP, CLASRP, CLIP2, CLPTM1, CNKSR3, CPNE2, FTO, GCK, GNAO1, HERPUD1, IRX3, IRX5, IRX6, LIMK1, LPCAT2, LPL, MC4R, MLXIPL, MT1A, MT1E, MT1F, MT1G, MT1H, MT1M, MT1X, MT2A, MT3, MTRF1L, NECTIN2, NLRC5, NSUN5, NUDT21, NUP93, OGFOD1, PAFAH1B2, PCSK7, PIGN, PMAIP1, POM121, PSME3IP1, RBM7, RELCH, REXO2, RGS17, RNF214, RPGRIP1L, RSPRY1, SIDT2, SIK3, SLC6A2, STX1A, TAGLN, TBL2, TOMM40, TRIM50, USP28, VPS37D, YKT6, ZBTB16, ZNF225, ZPR1

Column: mmc15.xlsx-S14A-Unnamed_8
Genes (78): AMFR, APOC1, APOC2, APOC4, APOE, ARL2BP, ATP5MG, BAZ1B, BCAM, BCL7B, BUD13, C11orf71, CADM1, CAPNS2, CCDC170, CES1, CETP, CLASRP, CLIP2, CLPTM1, CNKSR3, CPNE2, FNDC3A, FTO, GCK, GNAO1, HERPUD1, IRX3, IRX5, IRX6, LIMK1, LPCAT2, LPL, MC4R, MLXIPL, MT1A, MT1E, MT1F, MT1G, MT1H, MT1M, MT1X, MT2A, MT3, MTRF1L, NECTIN2, NLRC5, NSUN5, NUDT21, NUP93, OGFOD1, PAFAH1B2, PCSK7, PIGN, PMAIP1, POM121, PSME3IP1, RBM7, RELCH, REXO2, RGS17, RNF214, RPGRIP1L, RSPRY1, SIDT2, SIK3, SLC6A2, STX1A, TAGLN, TBL2, TOMM40, TRIM50, USP28, VPS37D, YKT6, ZBTB16, ZNF225, ZPR1

Column: mmc15.xlsx-S14B-S14B_Prioritized_Genes_from_GWAS_of_MetS_C1; mmc15.xlsx-S14B-Unnamed_1
Genes (34): AMFR, APOC1, APOC2, APOC4, APOE, ARL2BP, C11orf71, CETP, CLASRP, CLPTM1, CPNE2, HERPUD1, LPCAT2, LPL, MT1A, MT1E, MT1F, MT1G, MT1H, MT1M, MT1X, MT2A, MT3, NECTIN2, NLRC5, NUDT21, NUP93, OGFOD1, PSME3IP1, RBM7, REXO2, RSPRY1, TOMM40, ZNF225

Column: mmc15.xlsx-S14B-Unnamed_8
Genes (35): AMFR, APOC1, APOC2, APOC4, APOE, ARL2BP, C11orf71, CETP, CLASRP, CLPTM1, CPNE2, FNDC3A, HERPUD1, LPCAT2, LPL, MT1A, MT1E, MT1F, MT1G, MT1H, MT1M, MT1X, MT2A, MT3, NECTIN2, NLRC5, NUDT21, NUP93, OGFOD1, PSME3IP1, RBM7, REXO2, RSPRY1, TOMM40, ZNF225

Column: mmc15.xlsx-S14C-S14C_Prioritized_Genes_from_GWAS_of_MetS_C3; mmc15.xlsx-S14C-Unnamed_1
Genes (12): CAPNS2, CES1, FTO, GNAO1, IRX3, IRX5, IRX6, LPCAT2, NUDT21, OGFOD1, RPGRIP1L, SLC6A2

Column: mmc15.xlsx-S14C-Unnamed_8
Genes (13): CAPNS2, CES1, FNDC3A, FTO, GNAO1, IRX3, IRX5, IRX6, LPCAT2, NUDT21, OGFOD1, RPGRIP1L, SLC6A2

Column: mmc15.xlsx-S14D-S14D_Prioritized_Genes_from_GWAS_of_MetS_C4; mmc15.xlsx-S14D-Unnamed_1
Genes (89): ANGPTL3, APOA1, APOA4, APOC1, APOC2, APOC3, APOC4, APOE, ATG4C, ATP13A1, ATP5MG, ATRAID, BABAM2, BACE1, BAZ1B, BCAM, BCL7B, BORCS8, BUD13, C11orf71, CADM1, CCDC121, CEP164, CGREF1, CLASRP, CLIP2, CLPTM1, DOCK7, EIF2B4, FNDC4, FOSL2, GATAD2A, GCKR, GMIP, GPN1, GTF3C2, HAPLN4, IFT172, KHK, KRTCAP3, LIMK1, LPL, MAPRE3, MAU2, MLXIPL, MRPL33, MYC, NDUFB9, NECTIN2, NRBP1, NSMCE2, NSUN5, PAFAH1B2, PATJ, PCSK7, POM121, PPM1G, PPP1CB, RBM7, REXO2, RNF214, SIDT2, SIK3, SLC4A1AP, SNX17, SPATA31H1, SQLE, STX1A, SUGP1, SUPT7L, TAGLN, TATDN1, TBL2, TM6SF2, TOMM40, TRIM50, TRMT61B, UBE4A, USP1, USP28, VPS37D, WASHC5, YJEFN3, ZBTB16, ZNF225, ZNF512, ZNF513, ZNF572, ZPR1

Column: mmc15.xlsx-S14D-Unnamed_8
Genes (90): ANGPTL3, APOA1, APOA4, APOC1, APOC2, APOC3, APOC4, APOE, ATG4C, ATP13A1, ATP5MG, ATRAID, BABAM2, BACE1, BAZ1B, BCAM, BCL7B, BORCS8, BUD13, C11orf71, CADM1, CCDC121, CEP164, CGREF1, CLASRP, CLIP2, CLPTM1, DOCK7, EIF2B4, FNDC3A, FNDC4, FOSL2, GATAD2A, GCKR, GMIP, GPN1, GTF3C2, HAPLN4, IFT172, KHK, KRTCAP3, LIMK1, LPL, MAPRE3, MAU2, MLXIPL, MRPL33, MYC, NDUFB9, NECTIN2, NRBP1, NSMCE2, NSUN5, PAFAH1B2, PATJ, PCSK7, POM121, PPM1G, PPP1CB, RBM7, REXO2, RNF214, SIDT2, SIK3, SLC4A1AP, SNX17, SPATA31H1, SQLE, STX1A, SUGP1, SUPT7L, TAGLN, TATDN1, TBL2, TM6SF2, TOMM40, TRIM50, TRMT61B, UBE4A, USP1, USP28, VPS37D, WASHC5, YJEFN3, ZBTB16, ZNF225, ZNF512, ZNF513, ZNF572, ZPR1
